Paper: PMC12101250
Gene lists read by software from the paper's tables and supplementary files (Rummagene). Names were converted to human gene symbols, whatever the organism studied; row order is not kept.

Column: ncrna-11-00034.nxml-Table_1-mRNA_Target
Genes (124): ABCC4, ADAM9, ADD2, AGTR1, AKT1, AKT3, ALX1, ARRB2, BCL2, BCL2L11, BRD7, BTG2, CADM2, CCNB1, CCP110, CD274, CDC25A, CDC25B, CDK1, CDKN1B, CDKN3, CENPH, CHD7, CHL1, CPEB2, CTNND1, DAPK1, DCLK1, DNMT1, E2F1, E2F3, E2F7, ESRRG, EZH2, FASN, FGF2, FGFR1, FOS, FOXA1, FOXA2, FOXC1, FOXO1, GLCE, GPER1, HDAC4, HDAC6, HK2, HMGA1, HMGA2, HOXA10, HOXB3, IGF2BP1, IL6R, IRAG1, ITGB3, KDM1A, KPNA4, L1CAM, LDHA, LRIG2, MACC1, MAOB, MAP2K1, MAPK1, MAPK13, MARCHF7, MARK1, MEF2C, MEF2D, MET, MMP2, MMP9, MT-CO2, MTA1, MTFR2, NDRG1, NFYA, NOTCH1, NOTCH3, NPM1, PDE4B, PHF6, PIK3CA, PIK3R1, PMAIP1, POGLUT1, PTEN, PTK2, RAP1B, RBM10, ROCK1, RORA, RUNX1T1, SGK1, SH2B1, SLC2A1, SMAD2, SMAD4, SMAD7, SOCS4, SOCS5, SOX17, SOX4, SOX9, SP1, SRC, STAT3, TAC1, TCEAL1, TCEAL7, TET1, TGFA, TIMP2, TJP1, TRIP6, TSLIG3A, TWIST1, VEGFA, WNT3A, WNT7A, YY1, ZBTB7A, ZEB1, ZEB2
